Source: Rummagene, which extracts columns of genes from supplementary tables. Genes are given as human symbols even where the study used another organism, and not in the table's order.

Genes (13): SERPINB2, CD74, EEF1A1, CCL20, HERPUD1, CXCL8, S100A8, CXCL2, IL1B, CXCL3, THBS1, S100A9, EREG
Column: mmc1.pdf-29-HLA_DPA1

Genes (19): IL1B, CCL3L1, CCL4L2, TNFAIP6, RPL13, ATP1B3, CCL20, PFN1, SLC16A3, COTL1, CXCL8, PTGS2, CST3, IL1A, PABPC1, YBX1, CCL4, RPS2, IFI30
Column: mmc1.pdf-29-CCL3

Genes (125): HSPD1, HLA-DQA1, LYZ, RHOC, S100A8, WARS1, CCL20, TREM1, CCL3, HSPA6, CCL3L1, S100A9, NLRP3, APOBEC3A, RGS1, CD9, DNAJB1, C1QA, CCR7, SPP1, SERPINB2, CST7, SELENOP, PHLDA1, FCGR3A, HSD17B11, C1QC, CST3, CXCL8, CYP1B1, CXCL1, PTGS2, TNFAIP6, BCL2A1, JPT1, HLA-DRA, BAG3, CXCL3, WTAP, IRF7, EREG, CCL4, MNDA, NAP1L1, HSPA1B, RGS2, DNAJA4, VSIR, A2M, TXNIP, CCL4L2, HSPH1, FOLR3, CD74, C1QB, HLA-DPB1, IFITM3, LPAR6, CLEC10A, LILRB2, IFI30, PNRC1, JUN, CFD, FCER1A, FPR1, THBS1, SLC16A3, HSP90AA1, ID2, RHOB, MAT2A, COXFA4L3, CALM2, ARL4C, RBP7, IL1B, DUSP6, INSIG1, FCGBP, ISG15, TREM2, CD93, PLAC8, FCN1, SELL, PMAIP1, HLA-DQA2, S100A12, LYPD2, HLA-DPA1, IL1RN, APOE, KLF2, IL1A, DUSP4, GPR34, F3, LST1, GPR183, APOC1, GPNMB, HSPA1A, HLA-DRB1, CD14, IFNGR1, HLA-DQB1, CD52, IFITM2, NR4A2, HSPE1, CYBA, CD1C, CXCL2, ZFAND2A, KLF4, AQP9, VCAN, SOD2, PTGES, GADD45B, ABHD5, FOS, HES4, SPN
Column: mmc2.xlsx-Myeloid_DE-Unnamed_6

Genes (107): GZMH, KRT86, CCR6, PPP1R2C, CMC1, ZFP36L2, XCL1, KLRD1, GPR183, FCGR3A, LST1, IL4I1, RGS2, ANKRD12, TXNIP, CD247, GZMK, HSPA1A, TYROBP, CCL4L2, S1PR5, HSPE1, NKG7, KIR2DL4, SLA, ITGB2, NEU1, FCER1G, SARAF, CXCR3, RASGEF1B, AREG, CCR7, CRTAM, CD40LG, CLIC3, SDCBP, GZMB, UBB, DNAJA1, TNFSF9, FGFBP2, HSP90AA1, FTH1, HAVCR2, KLRC1, RORA, BATF, IL7R, PLAC8, NR4A2, LMNA, LTB, SRRT, KLRC2, CCL4, FOSB, XCL2, HSPA1B, ZFAND2A, SH2D1B, PRF1, ATP5F1E, HSPA6, IL2RB, CHN1, KRT81, TRAT1, SERPINB9, ATP1B3, CD69, NR4A3, VIM, CD8B, CLEC2D, CCL3, FOS, HSP90AB1, CCL20, GNLY, IFNG, ICOS, KLRB1, ODF2L, DNAJB4, S100A4, BIK, TAGAP, RGCC, CD8A, GSPT1, RPLP1, SRSF2, CD160, ELF1, DUSP1, TNF, RACK1, B3GNT7, MCL1, DNAJB1, CSF1, KLRF1, PABPC1, HSPH1, DUSP4, SPON2
Column: mmc2.xlsx-T_NK_DE-Unnamed_6

Genes (109): PLEKHA5, GEM, IFITM1, RGS16, CRYAB, SPSB1, MICOS10, MT1M, MYH11, DCN, PLN, REL, RASD1, TCIM, CCN2, SERPING1, SNCA, ECM1, SYNPO2, FOS, SLMAP, DPT, HIGD1B, BCAM, CTSL, NET1, ADH1B, GSN, ZCCHC12, KDM6B, DNAJB1, MT2A, MFAP5, PIM3, MT1A, C11orf96, MYLK, IL6, TPM2, MT1E, CEBPB, MT1X, HSPA6, MMP11, STEAP4, ACTA2, SPON2, SEMA3C, DES, ACTG2, AREG, CCL2, NFIB, RGS5, TM4SF1, COX4I2, ARC, PPP1R14A, GPX3, CSRP1, ADIRF, CFD, SFRP2, PLAUR, SNCG, TINAGL1, CRIP1, DSTN, IER2, SOD2, COXFA4L2, NINJ1, CLU, TPM1, EGR1, HSPA1A, MYL9, CCDC80, CST3, OSR2, HMGA1, FOSB, IGF1, MDK, CXCL2, MCAM, LPP, TAGLN, CNN1, C7, HSPA1B, MGP, CCN1, DHRS3, SLPI, TNFRSF12A, ANXA1, SORBS2, RERGL, CH25H, ECRG4, JUN, CXCL8, INTS6, CCL8, BGN, S100A10, C3, HES1
Column: mmc2.xlsx-Stromal_DE-Unnamed_6

Paper: PMC10879678
